Paper: PMC4256227
Gene lists read by software from the paper's tables and supplementary files (Rummagene). Names were converted to human gene symbols, whatever the organism studied; row order is not kept.

Column: pone.0113842.s002.xlsx-dex_regulated-Gene_id
Caption: which remain unaffected in MM1R cells (detailed list of genes can be found in **Table S2**)  Crosscomparison of 1203 Dex responsive target genes from MM1S cells exposed for 72 h to 1 µM Dex (gene selection was done based on p-value <0.05 and absolute fold change >1.5) and 3626 predicted hsa-mir-150-5p targets via the miRWalk database (prediction by at least 4 out of 10 available algorithms, i.e. DIANAmT, miRanda, miRDB, miRWalk, RNAhybrid, PICTAR4, PICTAR5, PITA, RNA22 and Targetscan) 196 common mRNA/gene targets were identified in MM1S, which remain unaffected in MM1R cells.(XLSX)  Click here for additional data file
Genes (978): AARS1, ABCA1, ABCC5, ABI1, ABLIM1, ABTB1, ACACA, ACAP1, ACAT2, ACER3, ACOT7, ACSL3, ACYP1, ADAMTSL2, ADCY1, ADGRG1, ADM, AGAP1, AGAP3, AHNAK, AIM2, AKAP14, AKIRIN2, AKNA, ALDH5A1, ALOX5AP, ALYREF, AMD1, AMY2A, AMY2B, ANG, ANKRD37, ANKRD9, ANLN, ANP32B, AP1S2, AP3S1, APBB3, APOBEC3B, APOO, ARHGAP11B, ARHGAP17, ARHGAP19, ARHGAP33, ARHGAP4, ARHGEF3, ARID1A, ARID4B, ARID5B, ARL6IP5, ASCC1, ASF1B, ASPM, ATAD2, ATF3, ATP11B, ATP6V1G2, AURKA, AURKB, BABAM2, BACH2, BAIAP2L1, BARD1, BASP1, BCAP29, BCL2L1, BCL2L12, BCL6, BECN1, BET1, BICRAL, BIRC5, BLM, BLOC1S4, BLVRA, BMF, BRCA1, BRD8, BRI3BP, BRSK1, BTG1, BTG2, BTG3, BUB1, BUB1B, C1QB, CA2, CA8, CABLES1, CACYBP, CADPS2, CALM3, CAPN1, CAPS, CARD16, CARMIL1, CASP1, CASP2, CASP4, CASP6, CAV1, CAV2, CBLN2, CBR3, CBX7, CCDC117, CCDC15, CCDC34, CCDC74B, CCDC88B, CCDC92, CCL3, CCL3L1, CCL3L3, CCNA2, CCNB1, CCNB2, CCNC, CCND1, CCND2, CCND3, CCNE1, CCNE2, CCNF, CCP110, CCPG1, CD200R1, CD320, CD37, CD38, CD53, CD70, CD74, CD86, CDC20, CDC25A, CDC25B, CDC25C, CDC45, CDC7, CDCA2, CDCA3, CDCA4, CDCA5, CDCA7, CDCA8, CDH2, CDK2, CDKN3, CDT1, CELF2, CENPA, CENPE, CENPF, CENPH, CENPK, CENPL, CENPM, CENPN, CENPO, CENPQ, CENPU, CEP152, CEP55, CEP78, CEP85, CFLAR, CHAC2, CHAF1A, CHAF1B, CHD9, CHEK1, CHEK2, CHN2, CHRM3, CHRNA5, CIRBP, CIRSR, CITED2, CKAP2, CKAP2L, CKAP5, CKS1B, CKS2, CLCC1, CLDN10, CLEC3B, CLIC4, CLK1, CLYBL, CMIP, CMTM7, CMTM8, CNN2, CNOT9, COL4A3, COMMD6, COQ3, CORO1A, CORO1C, CORO7, CPAP, CPEB3, CPNE1, CREB3L2, CRYBB1, CSAD, CSE1L, CSRNP1, CSRNP2, CST3, CTBP1, CTCFL, CTDSPL, CTNNAL1, CTPS1, CTSL, CTSV, CUX1, CXCL10, CXCL13, CXCR3, CXCR4, CYB561D1, CYFIP2, CYP26A1, CYP2U1, CYSLTR1, CYTH4, DAPP1, DCK, DCP2, DDIT4, DDX39A, DDX46, DEDD2, DENND6B, DEPDC1, DEPDC1B, DEPTOR, DEXI, DFFA, DGCR6, DHCR24, DHCR7, DHRS13, DLGAP5, DNAH1, DNAJB11, DNAJB6, DNAJC10, DNAJC9, DNASE1L1, DNMT1, DOCK11, DONSON, DPM3, DSCC1, DTL, DUSP1, DUSP5, DUSP6, DUT, DYNC2I2, E2F2, E2F7, EBP, ECT2, EFEMP1, EHD1, EHD4, ELF1, ELOC, ENO2, ENO3, ERAP2, ERCC1, ERCC6L, ERGIC3, ERICH1, ESAM, ESPL1, EVI2A, EVI2B, EXO1, EXOSC9, EYA3, EZH2, F2RL3, FADS1, FAM111A, FAM149B1, FAM86B1, FAM89B, FANCD2, FANCE, FANCG, FANCI, FANCL, FAR1, FAR2, FASN, FBXO32, FBXO5, FCMR, FDFT1, FDPS, FEN1, FEZ2, FGF13, FHIP1B, FHL2, FICD, FIGNL1, FKBP11, FKBP5, FLI1, FN3KRP, FNBP1, FNDC3B, FOXM1, FOXN3, FOXRED2, FRMD6, FUCA1, FYN, FZD4, GAB1, GADD45B, GCHFR, GCSAM, GFI1, GFOD1, GGH, GGPS1, GINS2, GINS3, GINS4, GLA, GLDC, GLS, GMNN, GMPPB, GMPS, GOLGA8B, GOLGB1, GPC4, GPR180, GPR37, GPRIN3, GPSM2, GPT2, GRAP, GRB14, GRHL3, GRPEL2, GSDMB, GSTK1, GSTM1, GTSE1, GUCY1A1, GYPC, H2AC18, H2AC19, H2AC6, H2AX, H2AZ1, H2BC12, H2BC5, H4C3, HACD3, HADH, HASPIN, HAT1, HAUS7, HAUS8, HAVCR2, HBD, HECA, HELLS, HERPUD1, HES6, HJURP, HLA-DMA, HLA-DMB, HLA-DPA1, HLA-DRA, HLA-DRB4, HLTF, HMBS, HMGA1, HMGB2, HMGCS1, HMGN1, HMGN2, HMGN5, HMMR, HNRNPA1, HNRNPA3, HNRNPC, HNRNPL, HNRNPLL, HOMER3, HOPX, HPSE, HSP90B1, HSPA4L, ICAM3, IFI44, IFNGR1, IGBP1, IGFBP3, IL11RA, IL17RB, IL23A, IL6ST, IL7R, IMPA2, INCENP, ING2, INSIG1, IQGAP2, IQSEC1, IRAG2, IRF5, IRF8, IRF9, IRS1, ISG20, ITGA8, ITGB3BP, ITM2A, ITM2C, ITPKA, ITPKB, JADE1, JAZF1, KAT6A, KDM5B, KDSR, KIF11, KIF14, KIF15, KIF18A, KIF20A, KIF20B, KIF22, KIF23, KIF2C, KIF4A, KIFC1, KIFC2, KLF11, KLF13, KLF9, KLHL24, KLHL6, KNTC1, KPNA2, KRCC1, LACTB, LAPTM4B, LAPTM5, LARP1B, LBR, LDHA, LDLR, LDOC1, LGALS1, LHX2, LHX8, LIG1, LIN54, LIN9, LMAN1, LMNB1, LRP3, LRP8, LRR1, LRRC1, LRRC20, LRRFIP1, LRRK1, LSS, LUC7L3, LY86, LYAR, LYL1, LYPD6B, LYST, MACF1, MAD2L1, MAD2L2, MAF, MAGED1, MAN1C1, MAN2A1, MANEA, MANF, MAP1LC3B, MAP3K1, MAP3K20, MAP3K5, MAP4K2, MAPKAPK2, MARF1, MASTL, MCL1, MCM10, MCM2, MCM3, MCM4, MCM5, MCM6, MCM7, MCM8, MDC1, MEI1, MELK, MESP1, METRNL, MFAP1, MFGE8, MGST1, MICAL1, MICB, MID1IP1, MIER1, MIX23, MKI67, MKRN1, MLH1, MMD, MND1, MOB3C, MOXD1, MPDU1, MPI, MPZL2, MSH6, MSMO1, MSN, MST1, MSX1, MTFP1, MTFR2, MTHFD2, MTMR4, MTX3, MVP, MXD3, MXD4, MYB, MYCBP2, MYH10, MYH9, MYL12A, MYLIP, MYO5A, MYO7A, MZF1, N4BP2, N4BP2L1, N4BP2L2, NADSYN1, NAMPT, NASP, NBPF3, NCAPD2, NCAPD3, NCAPG, NCAPG2, NCAPH2, NCK2, NCOR2, NDC1, NDC80, NDRG1, NECAP2, NEIL3, NEK11, NEK2, NEMP1, NFIL3, NFKBIA, NLGN4X, NLRP7, NOMO1, NPEPL1, NPHP3, NT5E, NUAK1, NUB1, NUDT1, NUDT16, NUDT18, NUF2, NUP107, NUP155, NUP35, NUP37, NUP62CL, NUSAP1, NXPE3, OGT, OIP5, ORC1, ORC6, P2RX1, P2RY10, P4HA1, P4HB, PAFAH1B3, PALD1, PAPSS2, PAQR4, PARD3, PARP3, PARP8, PARVB, PBK, PBX3, PBXIP1, PCLAF, PCMTD1, PCNA, PCP4, PDCD4, PDLIM3, PDLIM7, PDPK1, PDSS1, PECAM1, PELI1, PFKFB2, PGAM1, PGAM4, PGGHG, PGLS, PHF13, PHF19, PHGDH, PHLDA1, PIF1, PIGV, PIK3IP1, PILRB, PIMREG, PIP4K2A, PKMYT1, PKP4, PLCXD1, PLEKHA2, PLEKHA7, PLK1, PLK4, PLOD2, PLPP5, PNISR, PNOC, POC1A, POLA1, POLA2, POLD1, POLE2, POLE3, POLQ, PPCS, PPP1R16B, PPP1R18, PPP1R21, PPP2R5E, PRC1, PRDM1, PRIM1, PRIM2, PRKCA, PRKCB, PRMT2, PROX1, PRPF40A, PRPS2, PRPSAP1, PRR11, PSAT1, PSMC1, PSMC3, PSMC3IP, PSRC1, PTK2B, PTS, PTTG1, PXMP2, PYCARD, PYGB, RAB23, RAB32, RAB8B, RABAC1, RACGAP1, RAD1, RAD21, RAD51AP1, RAD51C, RAD54L, RAI14, RANBP1, RAPGEF1, RASA3, RASSF2, RBBP4, RBBP7, RBBP8, RBM14, RBM38, RCC2, RCSD1, RDH11, RECK, RECQL4, RERE, RFC1, RFC2, RFC3, RFC4, RFC5, RFWD3, RGL1, RGS19, RHBDF2, RHOB, RINL, RMI1, RNASEH2A, RND3, RNF14, RNF19A, RPA3, RPL23, RPL39L, RPP40, RPS23, RPS29, RRM1, RRM2, RSRC1, RTTN, RUMY4, RUNX2, S100A10, S100A9, SAC3D1, SACK1D, SAE1, SAMD9L, SAP30, SAT1, SCD, SDF2L1, SEC14L1, SEL1L, SEPHS1, SERF2, SERINC1, SERPINE2, SERPINI1, SERTAD2, SESN1, SETBP1, SETD2, SF3B1, SGO1, SGO2, SGSH, SH2D3A, SH3BGRL3, SH3KBP1, SH3PXD2A, SH3RF3, SHMT1, SHMT2, SIK1, SINHCAF, SIRPA, SIRT5, SIVA1, SKA1, SKA2, SKAP1, SKP2, SLAIN1, SLBP, SLC16A10, SLC19A1, SLC1A5, SLC20A1, SLC22A23, SLC25A10, SLC25A19, SLC25A20, SLC25A42, SLC27A2, SLC29A1, SLC30A5, SLC35A3, SLC39A8, SLC44A1, SLC7A1, SLC7A7, SLC9A9, SLF1, SLFN11, SMAP2, SMC2, SMC4, SMG1, SMS, SNRPA1, SNRPB, SNX25, SNX5, SORL1, SPAG5, SPATS2L, SPC24, SPC25, SPCS3, SPDL1, SPINK2, SPRED1, SPRY1, SQLE, SRBD1, SREBF1, SRPK2, SRPRB, SSR3, ST13, ST3GAL1, ST6GAL1, ST7, STAT6, STIL, STIM1, STK38, STMN1, STMN3, SULF1, SULT1A1, SULT1A2, SULT1A3, SULT1A4, SUMF2, SUV39H1, SUZ12, SYF2, SYNM, SYT1, SYT11, TACC3, TAF6L, TAF9B, TARS3, TBC1D31, TBC1D7, TCEAL4, TCEAL9, TCF19, TCTA, TDO2, TEAD4, TFRC, TGFBR2, THOP1, TIMCC, TIMELESS, TIPARP, TJP2, TK1, TLE1, TLR7, TM2D3, TMEM106C, TMEM119, TMEM134, TMEM140, TMEM144, TMEM150A, TMEM175, TMEM179B, TMEM187, TMEM216, TMEM237, TMEM255B, TMEM38B, TMEM51, TMEM97, TMEM98, TMPO, TMSB15A, TMT1A, TNFAIP3, TNFRSF14, TNFRSF1B, TOM1, TOP2A, TOPBP1, TP53INP1, TPX2, TRADD, TRAF3IP3, TRAPPC6A, TRIM31, TRIP13, TRMT5, TROAP, TSC22D3, TSPAN31, TSPAN33, TSPAN7, TTK, TTLL3, TUBA1A, TUBA1B, TUBA1C, TUBA3D, TUBB, TUBB2B, TUBB4B, TUBGCP6, TXNIP, TYMS, UBAP2L, UBE2C, UBE2H, UBE2L6, UBE2T, UHRF1, UNG, UPF3A, USP1, USP13, VAMP2, VAMP3, VASH2, VPS41, VRK1, WASF2, WEE1, WSCD1, WWC3, XK, XPC, YEATS4, YIF1B, YIPF1, YPEL3, YPEL5, ZBP1, ZBTB16, ZBTB22, ZBTB4, ZC3H12A, ZCCHC7, ZDHHC8, ZFP36, ZFP36L2, ZMAT5, ZMYM6, ZNF280C, ZNF337, ZNF358, ZNF467, ZNF580, ZNFX1, ZW10, ZWILCH, ZWINT

Column: pone.0113842.s002.xlsx-common_genes-Gene_id
Genes (193): AARS1, ACER3, ADCY1, AKNA, ALDH5A1, ASCC1, BACH2, BASP1, BET1, BIRC5, BMF, BRCA1, BTG2, CACYBP, CALM3, CASP6, CAV2, CBLN2, CBX7, CCDC117, CCDC34, CCDC88B, CCND1, CCND2, CCNF, CCP110, CCPG1, CD86, CDCA5, CDK2, CDT1, CELF2, CENPA, CEP85, CFLAR, CHRNA5, CORO1C, CREB3L2, CSAD, DCP2, DDX46, DFFA, DNAJB6, DNASE1L1, DUSP5, EHD1, ERAP2, ESAM, EVI2B, FADS1, FAM111A, FANCD2, FANCI, FEZ2, FN3KRP, FOXRED2, FRMD6, FZD4, GAB1, GADD45B, GCHFR, GCSAM, GGPS1, GINS4, GLDC, GPC4, GRAP, GTSE1, GYPC, H2AX, HADH, HSP90B1, INCENP, IRF8, ITPKB, KIF11, KIF14, KIF4A, KLF13, KLHL24, KLHL6, KRCC1, LDLR, LIN54, LRRC20, LRRFIP1, LRRK1, LSS, MAP1LC3B, MAP3K20, MAPKAPK2, MCM10, MCM3, MCM4, MMD, MTHFD2, MTMR4, MXD4, MYB, MYO5A, N4BP2, N4BP2L1, NBPF3, NCAPG, NDC1, NDRG1, NEK2, NEMP1, NLRP7, NPHP3, NUAK1, NUDT16, NUDT18, NXPE3, ORC6, PALD1, PBXIP1, PDCD4, PFKFB2, PHF19, PHLDA1, PIGV, PKMYT1, PKP4, PLEKHA2, PLPP5, POLE3, PPP1R16B, PRC1, PRKCA, PRPS2, PSMC3IP, PTK2B, RAB32, RAB8B, RACGAP1, RAD51AP1, RAD54L, RASA3, RASSF2, RFC1, RFC2, RFC5, RFWD3, RPS23, RRM2, RUNX2, SAE1, SCD, SEL1L, SERINC1, SERTAD2, SGSH, SH2D3A, SH3PXD2A, SKAP1, SLC20A1, SLC7A1, SMAP2, SMC2, SMG1, SREBF1, SSR3, ST3GAL1, ST6GAL1, STAT6, STIM1, STK38, SUMF2, SUV39H1, SYT11, TCTA, TLR7, TMEM119, TMEM179B, TMPO, TMT1A, TNFRSF1B, TOM1, TP53INP1, TSC22D3, TTLL3, TUBB, UBE2L6, VAMP2, VPS41, WSCD1, XK, ZBP1, ZBTB4, ZNF280C, ZNFX1, ZW10

Column: pone.0113842.s003.xlsx-NR3C1_Pathway-Unnamed_2
Caption: that none of the validated GC-inducible miRs are targeting GR-3′UTR mRNA (Fig. 5E and **Table S3**)  In silico prediction of microRNAs targeting the NR3C1 gene locus versus the NR3C1 3′ UTR.(XLSX)  Click here for additional data file
Genes (9): ADRB2, AKT1, ANXA1, NFKB1, NOS3, NPPA, NR3C1, PIK3CA, RELA

Column: pone.0113842.s001.xlsx-Sheet1-Unnamed_5
Caption: genes involved in cell cycle, cellular growth and proliferation pathways (as yellow marked in **Table S1**)  IPA prediction of microRNA targets based on correlation of transcriptional changes of specific microRNAs (up/down) with changes in mRNA levels (opposite direction down/up) and corresponding pathways in MM1S cells treated for 72 h with Dex.(XLSX)  Click here for additional data file
Genes (855): AARS2, ABCA1, ABCC5, ABHD12, ABL1, ABTB1, ACACB, ACO1, ACSL3, ACSL4, ACSS1, ACYP2, ADAM9, ADARB1, ADCY1, ADCY7, ADGRG5, ADIPOR2, AEN, AGBL5, AGGF1, AGMAT, AIDA, AK2, AK3, AKAP11, AKAP13, AKAP7, ALCAM, ALDH1L2, ALG13, ANGEL2, ANKMY1, ANKRD12, ANKRD13A, ANKRD50, ANKZF1, ANLN, ANO6, AP1G2, AP3M2, APOBEC3F, APOL3, ARF3, ARFGAP3, ARFGEF1, ARHGAP17, ARHGAP27, ARHGEF1, ARHGEF2, ARID3A, ARID3B, ARL6IP1, ARPC5, ARSA, ARSB, ASAP2, ASRGL1, ATAD3A, ATF1, ATG14, ATL2, ATP10B, ATP2A2, ATP2B4, ATP6AP2, ATP6V1C2, ATP6V1H, ATP7A, ATXN1L, ATXN3, ATXN7L3, B4GALNT1, B4GALT5, BACH2, BAIAP2L1, BASP1, BCCIP, BCL11A, BCL2, BCL2L12, BCL2L13, BCLAF1, BECN1, BEND4, BET1, BICD2, BIVM, BMF, BMPR2, BRCA1, BRWD1, BTG2, BTN3A2, CADPS2, CALML4, CALU, CAMK1D, CAMK2G, CAND1, CASP2, CASP6, CASP7, CAST, CAV2, CBFB, CBL, CBLN2, CBX5, CBX7, CCDC117, CCDC42, CCDC6, CCDC88B, CCNA2, CCNE2, CCPG1, CCR2, CCT6A, CD44, CD59, CDAN1, CDC25A, CDC25B, CDCP1, CDK14, CDKN1B, CDKN2AIP, CDKN3, CDS1, CEACAM1, CEBPG, CELF2, CELSR3, CENPN, CENPU, CEP135, CEP55, CEP85, CERS5, CFLAR, CGN, CHCHD3, CHD7, CHD9, CHN2, CHUK, CHURC1, CISD1, CKAP2, CKAP4, CLDND1, CLIC4, CLOCK, CLSPN, CNDP2, CNOT4, CNOT7, COL4A3, COL4A4, COPS8, COQ8A, CORO1C, CORO7, CPEB3, CPT1A, CRACD, CRCP, CREB3L2, CRK, CRTC3, CRY1, CS, CSE1L, CSF2RB, CSNK1D, CSRNP1, CTAGE6, CTDP1, CTDSP2, CTNNB1, CTSA, CTSB, CTSL, CUL2, CUX1, CXCL13, CXCR4, CYB561, CYB561D1, CYFIP2, CYTH1, CYTH2, DAAM2, DAB2, DCAF16, DCAF6, DCK, DCLRE1C, DCP1A, DCP2, DCTPP1, DCUN1D5, DDAH1, DDX42, DEDD, DELE1, DENND10, DENND2C, DENND4C, DGCR2, DGKG, DHRS13, DHX36, DLC1, DLD, DLG2, DMC1, DNAJB4, DNAJC3, DNAL1, DNAL4, DNMT1, DNMT3B, DPF2, DPH7, DPYSL4, DSCC1, DTL, DTNA, DUS4L, DUSP10, DUSP16, DUSP3, DUSP6, DYNLL1, DYNLL2, DYRK1A, DYRK2, E2F2, E2F7, EHD1, EIF3H, EIF4B, EIF5, ELAC2, ELAPOR2, ELOVL4, ELOVL5, ELOVL6, EMID1, EMP1, ENOSF1, EPCAM, EPDR1, EPG5, EPRS1, EPS15, ERAL1, ERCC8, ERLIN1, ERMP1, ERO1A, ESRRA, EXPH5, EYA3, FADS1, FAM111B, FAM117B, FAM13B, FAM184A, FAM20B, FAM234B, FAM53C, FANCD2, FAR2, FBXL3, FBXL5, FBXO10, FBXO11, FBXO33, FBXW11, FEZ2, FGF9, FHIP2B, FKBP4, FKBP5, FLOT2, FMNL2, FMNL3, FNBP4, FNDC3A, FNDC3B, FOXA1, FOXN3, FOXO3, FOXRED2, GABPB2, GALNT10, GAR1, GGA2, GINS3, GLG1, GLRX5, GLS, GLTP, GMFB, GMIP, GNA13, GNS, GOLGA5, GOLGB1, GOLM1, GOLT1B, GOPC, GORASP1, GPC4, GPR132, GPR180, GRSF1, H4C3, HAVCR2, HCCS, HCLS1, HERC6, HERPUD1, HES6, HINFP, HIVEP1, HLA-A, HLA-B, HLA-DQB1, HMGA2, HMGCR, HNRNPA2B1, HNRNPD, HOPX, HSP90B1, HSPA1B, HSPA4L, ID1, ID2, IDH3A, IER5L, IFFO1, IGF1, IGFBP3, IKZF1, IL15, IL16, IL17RD, IL6ST, INVS, IQGAP1, IQGAP3, IRAK1, IRAK4, IRF4, IRF5, IRS1, ITPKB, JAZF1, JMY, KANK2, KATNIP, KBTBD3, KCND2, KCTD21, KCTD3, KDM2B, KDM7A, KHNYN, KIAA1191, KIAA1217, KIF14, KIF22, KIF24, KLF13, KLF5, KLHL12, KLHL18, KLHL24, KLHL5, KLHL6, KPNA6, KRAS, L2HGDH, LACTB, LAMP2, LAMTOR3, LANCL1, LARGE1, LARP1B, LBR, LCLAT1, LCOR, LDHA, LDLR, LDOC1, LMAN1, LMO4, LNPEP, LNPK, LPP, LRP3, LRP8, LRRC41, LRRC8A, LRRK1, LRTOMT, LSM4, LUC7L, LYPD6, LZTFL1, MAF, MAFF, MAFG, MAGEE1, MAGOHB, MAP2K1, MAP3K1, MAP3K11, MAP3K13, MAP3K20, MAPK12, MAPK14, MAPK6, MAPKAPK2, MARF1, MAZ, MBP, MCL1, MCM10, MCPH1, MDC1, MDFIC, MED20, MEF2A, MICU1, MIER1, MIGA1, MITF, MKNK2, MLEC, MLKL, MLLT10, MMD, MMP11, MMUT, MND1, MOB3A, MRE11, MRPL10, MRPL11, MRPL37, MRS2, MTA2, MTMR14, MTMR3, MTMR4, MXD4, MYO19, MYO1D, MYO5A, MYO6, MYO7A, NAA15, NAT9, NBPF14, NBPF3, NCEH1, NCLN, NCOR2, NEK11, NEMP1, NFAT5, NFE2L3, NIBAN2, NICN1, NIPA1, NIPAL3, NME7, NMI, NPEPL1, NR2F2, NRAS, NRM, NSD2, NT5DC1, NT5E, NT5M, NTAQ1, NUCKS1, NUDT16, NUP50, NXF1, NXPE3, OAS2, OGFR, OPA3, ORC5, OSBPL6, OSTC, OTUB1, OTUD4, P2RY8, PA2G4, PAFAH1B1, PALD1, PALS1, PAPSS2, PAQR4, PAQR8, PARM1, PARP9, PBX2, PBXIP1, PCGF6, PCNX1, PCSK7, PDK3, PERP, PEX5, PFAS, PGAP3, PGGHG, PGP, PHAX, PHF19, PHF23, PHKB, PI4K2B, PI4KA, PIDD1, PIGN, PIGX, PIK3IP1, PIP4K2A, PIP4K2B, PIP5K1B, PIP5K1C, PIP5KL1, PLIN3, PLK2, PLOD2, PMM2, PNPLA2, PNPO, PNRC2, PODXL, POLE2, POLM, POU2F2, PPP1R11, PPP1R18, PPP2CA, PPP2R1B, PPP2R5C, PPP3CB, PPTC7, PRC1, PRDM1, PRDX6, PRICKLE2, PRKAA1, PRKD1, PRMT2, PRMT3, PRNP, PROX1, PRPS1, PRR15, PSEN1, PSIP1, PSMA2, PSMC2, PSMC3IP, PSMC6, PSMD1, PSMD3, PSMD7, PSMG3, PTPA, PTPN13, PTPN7, PTPRA, PTPRD, PTPRE, PTPRM, PYGO2, QKI, RAB24, RAB37, RAB43, RAB8B, RACGAP1, RAD51, RAD54L, RAI14, RALGDS, RAP2C, RASA3, RASSF2, RBCK1, RBM14, RBM38, RBM4, RCAN1, RCC2, RCSD1, REEP5, RELCH, RETREG2, RFC5, RGS19, RNF144B, RNF26, RNF38, RNF44, RPL34, RPL36A, RPS6KA1, RRM2, RSU1, RTN3, RTN4, RTTN, RUBCN, RYBP, SACK1H, SARM1, SCAF11, SCARA5, SCARB1, SCARB2, SCD, SCN9A, SDHC, SEC14L1, SEC22C, SEC23IP, SEC24B, SEC31B, SECISBP2L, SEL1L, SEMA4B, SEMA4D, SEPHS1, SERTAD3, SETD2, SFMBT1, SGO1, SH3BGRL, SH3BP4, SH3GL2, SH3KBP1, SH3PXD2A, SIK1, SIRT2, SIRT5, SLAIN1, SLAMF6, SLC11A2, SLC15A4, SLC16A14, SLC19A1, SLC1A5, SLC25A10, SLC2A3, SLC31A1, SLC35A4, SLC35C1, SLC38A9, SLC39A8, SLC44A2, SLC66A3, SLC6A15, SLC71A2, SLC7A1, SLC7A6, SLTM, SMARCA5, SMARCD1, SMC2, SMC4, SMG1, SMG5, SMS, SNAI3, SNAP91, SNN, SNRK, SNRPD1, SNTB2, SNX2, SORL1, SORT1, SOX2, SPIN4, SPRED1, SPRY1, SRA1, SRGAP2, SRPK2, SRPRB, SRSF6, SSR1, SSR2, ST13, ST6GAL1, STAP1, STAT1, STAT3, STIL, STK17A, STK38L, STMN3, STT3A, STX6, SULF1, SUMF1, SUSD6, SUV39H1, SYNJ2, SYT1, SYVN1, TACC2, TADA2B, TAF9B, TAFA5, TAOK1, TAX1BP1, TBL1XR1, TCF7, TCHP, TCTA, TDG, TDRKH, TEAD1, TFRC, TGFA, TIGD5, TIMELESS, TIMM23, TM2D3, TM7SF3, TMBIM6, TMCC3, TMED9, TMEFF1, TMEM123, TMEM127, TMEM135, TMEM170A, TMEM187, TMEM201, TMEM209, TMEM50A, TMEM50B, TMEM54, TMEM97, TMOD2, TMSB10, TMSB15A, TMT1A, TMX1, TNFAIP3, TNFRSF1B, TNPO1, TNPO3, TNRC6B, TOM1, TOMM40, TOR1A, TP53INP1, TP53RK, TPD52, TPM1, TPP1, TRAF6, TRAK1, TRAK2, TRIM37, TRIOBP, TRMT5, TRPC4AP, TRPM8, TSC1, TSPOAP1, TTC19, TTC32, TTF2, TTL, TXNIP, TXNRD1, UBAP2L, UBE2G1, UBE2J1, UBE2L6, UBE4B, UBQLN2, UBR7, UCK2, UGT2B17, UHMK1, UHRF1, ULK3, UNK, UQCRQ, USF1, USP37, USP4, USP45, USP48, USP8, VAPA, VASH2, VBP1, VEGFA, VIRMA, VMP1, VPS4B, WARS1, WASF2, WASF3, WASL, WDR19, WDR20, WDR59, WDR76, WSCD1, XPO4, YPEL3, ZBTB33, ZBTB44, ZC3H12C, ZC3H8, ZDHHC13, ZDHHC6, ZDHHC8, ZFP62, ZMAT3, ZMYM6, ZNF207, ZNF217, ZNF275, ZNF302, ZNF32, ZNF493, ZNF544, ZNF626, ZNF689, ZNF75D, ZNRF3, ZSWIM4

Column: pone.0113842.s001.xlsx-Sheet1-Unnamed_6
Genes (850): AARS2, ABCA1, ABCC5, ABHD12, ABL1, ABTB1, ACACB, ACO1, ACSL3, ACSL4, ACSS1, ACYP2, ADAM9, ADARB1, ADCY1, ADCY7, ADGRG5, ADIPOR2, AEN, AGBL5, AGGF1, AGMAT, AIDA, AK2, AK3, AK4, AKAP11, AKAP13, AKAP7, ALCAM, ALDH1L2, ALG13, ANGEL2, ANKMY1, ANKRD12, ANKRD13A, ANKRD50, ANKZF1, ANLN, ANO6, AP1G2, AP3M2, APOBEC3F, ARF3, ARFGAP3, ARFGEF1, ARHGAP17, ARHGAP27, ARHGEF1, ARHGEF2, ARID3A, ARID3B, ARL6IP1, ARPC5, ARSA, ARSB, ASAP2, ASRGL1, ATF1, ATG14, ATL2, ATP10B, ATP2A2, ATP2B4, ATP6AP2, ATP6V1C2, ATP6V1H, ATP7A, ATXN1L, ATXN3, ATXN7L3, B4GALNT1, B4GALT5, BACH2, BAIAP2L1, BASP1, BCCIP, BCL11A, BCL2, BCL2L12, BCL2L13, BCLAF1, BECN1, BEND4, BET1, BICD2, BIVM, BMF, BMPR2, BRCA1, BRWD1, BTG2, BTN3A2, CADPS2, CALML4, CALU, CAMK1D, CAMK2G, CAND1, CASP2, CASP6, CASP7, CAST, CAV2, CBFB, CBL, CBLN2, CBX5, CBX7, CCDC117, CCDC42, CCDC6, CCDC88B, CCNA2, CCNE2, CCPG1, CCR2, CCT6A, CD44, CD59, CDAN1, CDC25A, CDC25B, CDCP1, CDK1, CDK14, CDKN1B, CDKN2AIP, CDKN3, CDS1, CEACAM1, CEBPG, CELF2, CELSR3, CENPN, CENPU, CEP135, CEP55, CEP85, CERS5, CFLAR, CGN, CHCHD3, CHD7, CHD9, CHN2, CHUK, CHURC1, CISD1, CKAP2, CKAP4, CLDND1, CLIC4, CLOCK, CLSPN, CNDP2, CNOT4, CNOT7, COL4A3, COL4A4, COPS8, COQ8A, CORO1C, CPEB3, CPT1A, CRACD, CRCP, CREB3L2, CRK, CRTC3, CRY1, CS, CSE1L, CSF2RB, CSNK1D, CSRNP1, CTDP1, CTDSP2, CTNNB1, CTSA, CTSB, CTSL, CUL2, CUX1, CXCL13, CXCR4, CYB561, CYB561D1, CYFIP2, CYTH1, CYTH2, DAAM2, DAB2, DCAF16, DCAF6, DCK, DCLRE1C, DCP1A, DCP2, DCTPP1, DCUN1D5, DDAH1, DDX42, DEDD, DELE1, DENND10, DENND2C, DENND4C, DGCR2, DGKG, DHRS13, DHX36, DLC1, DLD, DLG2, DMC1, DNAJB4, DNAJC3, DNAL1, DNAL4, DNMT1, DNMT3B, DPF2, DPH7, DPYSL4, DSCC1, DTL, DTNA, DUS4L, DUSP10, DUSP16, DUSP3, DUSP6, DYNLL1, DYNLL2, DYRK1A, DYRK2, E2F2, E2F7, EHD1, EIF3H, EIF4B, EIF5, ELAC2, ELAPOR2, ELOVL4, ELOVL5, ELOVL6, EMID1, EMP1, ENOSF1, EPCAM, EPDR1, EPG5, EPRS1, EPS15, ERAL1, ERCC8, ERLIN1, ERMP1, ERO1A, ESRRA, EXPH5, EYA3, FADS1, FAM111B, FAM117B, FAM13B, FAM184A, FAM20B, FAM234B, FAM53C, FANCD2, FAR2, FBXL3, FBXL5, FBXO10, FBXO11, FBXO33, FBXW11, FEZ2, FGF9, FHIP2B, FKBP4, FKBP5, FLOT2, FMNL2, FMNL3, FNBP4, FNDC3A, FNDC3B, FOXA1, FOXN3, FOXO3, FOXRED2, GABPB2, GALNT10, GAR1, GGA2, GINS3, GLG1, GLRX5, GLS, GLTP, GMFB, GMIP, GNA13, GNS, GOLGA5, GOLGB1, GOLM1, GOLT1B, GOPC, GORASP1, GPC4, GPR132, GPR180, GRSF1, HAVCR2, HCCS, HCLS1, HERC6, HERPUD1, HES6, HINFP, HIVEP1, HLA-A, HLA-B, HLA-DQB1, HMGA2, HMGCR, HNRNPA2B1, HNRNPD, HOPX, HSP90B1, HSPA4L, ID1, ID2, IDH3A, IER5L, IFFO1, IGF1, IGFBP3, IKZF1, IL15, IL16, IL17RD, IL6ST, INVS, IQGAP1, IQGAP3, IRAK1, IRAK4, IRF4, IRF5, IRS1, IST1, ITPKB, JAZF1, JMY, KANK2, KATNIP, KBTBD3, KCND2, KCTD21, KCTD3, KDM2B, KDM7A, KHNYN, KIAA1191, KIAA1217, KIF14, KIF22, KIF24, KLF13, KLF5, KLHL12, KLHL18, KLHL24, KLHL5, KLHL6, KPNA6, KRAS, L2HGDH, LACTB, LAMP2, LAMTOR3, LANCL1, LARGE1, LARP1B, LBR, LCLAT1, LCOR, LDHA, LDLR, LDOC1, LMAN1, LMO4, LNPEP, LNPK, LPP, LRP3, LRP8, LRRC41, LRRC8A, LRRK1, LRTOMT, LSM4, LUC7L, LYPD6, LZTFL1, MAF, MAFF, MAFG, MAGEE1, MAGOHB, MAP2K1, MAP3K1, MAP3K11, MAP3K13, MAP3K20, MAPK12, MAPK14, MAPK6, MAPKAPK2, MARF1, MAZ, MBP, MCL1, MCM10, MCPH1, MDC1, MDFIC, MED20, MEF2A, MICU1, MIER1, MIGA1, MITF, MKNK2, MLEC, MLKL, MLLT10, MMD, MMP11, MMUT, MND1, MOB3A, MRE11, MRPL10, MRPL11, MRPL37, MRS2, MTA2, MTMR14, MTMR3, MTMR4, MXD4, MYO19, MYO1D, MYO5A, MYO6, MYO7A, NAA15, NAT9, NBPF3, NCEH1, NCLN, NCOR2, NEK11, NEMP1, NFAT5, NFE2L3, NIBAN2, NICN1, NIPA1, NIPAL3, NME7, NMI, NPEPL1, NR2F2, NRAS, NRM, NSD2, NT5DC1, NT5E, NT5M, NTAQ1, NUCKS1, NUDT16, NUP50, NXF1, NXPE3, OAS2, OGFR, OPA3, ORC5, OSBPL6, OSTC, OTUB1, OTUD4, P2RY8, PA2G4, PAFAH1B1, PALD1, PALS1, PAPSS2, PAQR4, PAQR8, PARM1, PARP9, PBX2, PBXIP1, PCGF6, PCNX1, PCSK7, PDK3, PERP, PEX5, PFAS, PGAP3, PGGHG, PGP, PHAX, PHF19, PHF23, PHIP, PHKB, PI4K2B, PI4KA, PIDD1, PIGN, PIGX, PIK3IP1, PIP4K2A, PIP4K2B, PIP5K1B, PIP5K1C, PIP5KL1, PLIN3, PLK2, PLOD2, PMM2, PNPLA2, PNPO, PNRC2, PODXL, POLE2, POLM, POU2F2, PPP1R11, PPP1R18, PPP2CA, PPP2R1B, PPP2R5C, PPP3CB, PPTC7, PRC1, PRDM1, PRDX6, PRICKLE2, PRKAA1, PRKD1, PRMT2, PRMT3, PRNP, PROX1, PRPS1, PRR15, PSEN1, PSIP1, PSMA2, PSMC2, PSMC3IP, PSMC6, PSMD1, PSMD3, PSMD7, PSMG3, PTPA, PTPN13, PTPN7, PTPRA, PTPRD, PTPRE, PTPRM, PYGO2, QKI, RAB24, RAB37, RAB43, RAB8B, RACGAP1, RAD51, RAD54L, RAI14, RALGDS, RAP2C, RASA3, RASSF2, RBCK1, RBM14, RBM38, RBM4, RCAN1, RCC2, RCSD1, REEP5, RELCH, RETREG2, RFC5, RGS19, RNF144B, RNF26, RNF38, RNF44, RPL34, RPS6KA1, RRM2, RSU1, RTN3, RTN4, RTTN, RUBCN, RYBP, SACK1H, SARM1, SCAF11, SCARA5, SCARB1, SCARB2, SCD, SCN9A, SDHC, SEC14L1, SEC22C, SEC23IP, SEC24B, SEC31B, SECISBP2L, SEL1L, SEMA4B, SEMA4D, SEPHS1, SERTAD3, SETD2, SFMBT1, SGO1, SH3BGRL, SH3BP4, SH3GL2, SH3KBP1, SH3PXD2A, SIK1, SIRT2, SIRT5, SLAIN1, SLAMF6, SLC11A2, SLC15A4, SLC16A14, SLC19A1, SLC1A5, SLC25A10, SLC2A3, SLC31A1, SLC35A4, SLC35C1, SLC38A9, SLC39A8, SLC44A2, SLC66A3, SLC6A15, SLC71A2, SLC7A1, SLC7A6, SLTM, SMARCA5, SMARCD1, SMC2, SMC4, SMG1, SMG5, SMS, SNAI3, SNAP91, SNN, SNRK, SNRPD1, SNTB2, SNX2, SORL1, SORT1, SOX2, SPIN4, SPRED1, SPRY1, SRA1, SRGAP2, SRPK2, SRPRB, SRSF6, SSR1, SSR2, ST13, ST6GAL1, STAP1, STAT1, STAT3, STIL, STK17A, STK38L, STMN3, STT3A, STX6, SULF1, SUMF1, SUSD6, SUV39H1, SYNJ2, SYT1, SYVN1, TACC2, TADA2B, TAF9B, TAFA5, TAOK1, TAX1BP1, TBL1XR1, TCF7, TCHP, TCTA, TDG, TDRKH, TEAD1, TFRC, TGFA, TIGD5, TIMELESS, TIMM23, TM2D3, TM7SF3, TMBIM6, TMCC3, TMED9, TMEFF1, TMEM123, TMEM127, TMEM135, TMEM170A, TMEM187, TMEM201, TMEM209, TMEM50A, TMEM50B, TMEM54, TMEM97, TMOD2, TMSB15A, TMT1A, TMX1, TNFAIP3, TNFRSF1B, TNPO1, TNPO3, TNRC6B, TOM1, TOMM40, TOR1A, TP53INP1, TP53RK, TPD52, TPM1, TPP1, TRAF6, TRAK1, TRAK2, TRIM37, TRIOBP, TRMT5, TRPC4AP, TRPM8, TSC1, TSPOAP1, TTC19, TTC32, TTF2, TTL, TXNIP, TXNRD1, UBAP2L, UBE2G1, UBE2J1, UBE2L6, UBE4B, UBQLN2, UBR7, UCK2, UGT2B17, UHMK1, UHRF1, ULK3, UNK, UQCRQ, USF1, USP37, USP4, USP45, USP48, USP8, VAPA, VASH2, VBP1, VEGFA, VIRMA, VMP1, VPS4B, WARS1, WASF2, WASF3, WASL, WDR19, WDR20, WDR59, WDR76, WSCD1, XPO4, YPEL3, ZBTB33, ZBTB44, ZC3H12C, ZC3H8, ZDHHC13, ZDHHC6, ZDHHC8, ZFP62, ZMAT3, ZMYM6, ZNF207, ZNF217, ZNF275, ZNF302, ZNF32, ZNF493, ZNF544, ZNF626, ZNF689, ZNF75D, ZNRF3, ZSWIM4

Column: pone.0113842.s004.xlsx-cell_cycle-Sheet1_Gene_Symbol
Caption: mimetic transfected MM1S/MM1R cells are indicated in Figure 6A and 6B or summarized in **Table S4**  Detailed list of genes involved in cell cycle-proliferation, DNA repair and cell death pathways which are similarly regulated in Dex treated and mir-150-5p mimetic transfected MM1S cells, but which remain unaffected in MM1R cells (values represent (fold change versus control cells)).(XLSX)  Click here for additional data file
Genes (73): ATF3, AURKA, BARD1, BCL6, BRSK1, BTG3, BUB1, BUB1B, CASP6, CCL3, CCNA2, CCNB1, CCNB2, CCND3, CD38, CDC25C, CDC7, CDCA5, CDK1, CDKN3, CENPA, CENPE, CEP55, CKAP2, CKS1B, CUX1, DLGAP5, DTL, E2F7, ECT2, FRMD6, GFI1, HJURP, IGFBP3, IL7R, KIF11, KIF14, KIF23, KIF2C, MAP3K5, MELK, MSN, MXD4, MYB, NCAPG, NCAPG2, NDC80, NEK2, NLRP7, NUF2, NUSAP1, PCNA, PLK4, PRKCB, PTK2B, RAD21, RASSF2, SIK1, SKA1, SKA2, SKP2, SLFN11, SMC2, SREBF1, SRPK2, STIL, STK38, STMN1, SULF1, TGFBR2, TTK, TXNIP, ZBTB16

Column: pone.0113842.s004.xlsx-cellular_assembly-Gene_Symbol
Genes (59): ABCA1, ARHGAP4, ATF3, AURKA, BCL6, BRSK1, BTG3, BUB1, BUB1B, CAV2, CCL3, CCNA2, CCNB1, CCNB2, CDK1, CENPA, CENPE, CKAP2, CNN2, CXCR4, DLGAP5, ECT2, FGF13, HJURP, HMGB2, KIF11, KIF14, KIF23, KIF2C, LDLR, MAP3K5, MID1IP1, MSN, MYB, MYO5A, MYO7A, NCAPG, NCAPG2, NCK2, NDC80, NEK2, NUF2, NUSAP1, PARD3, PARVB, PHGDH, PLK4, PTK2B, RAD21, RND3, S100A9, SIK1, SKA1, SKA2, SMC2, STK38, STMN1, SULF1, TTK

Column: pone.0113842.s004.xlsx-dna_replication-Gene_Symbol
Genes (47): AURKA, BRSK1, BUB1, BUB1B, CCNA2, CCNB1, CCNB2, CDC25C, CDC7, CDCA5, CDK1, CENPE, CKAP2, CKS1B, DLGAP5, ECT2, HJURP, HMGB2, ISG20, KIF11, KIF14, KIF2C, MCM6, MYB, NCAPG, NCAPG2, NDC80, NEK2, NUF2, NUSAP1, PARD3, PARVB, PCNA, PHGDH, PLK4, PTK2B, RAD21, RND3, S100A9, SIK1, SKA1, SKA2, SMC2, STK38, STMN1, SULF1, TTK

Column: pone.0113842.s004.xlsx-Cellular_Growth-Gene_Symbol
Genes (112): ABCC5, ADGRG1, AHNAK, ARL6IP5, ATF3, AURKA, BARD1, BCL6, BMF, BTG3, BUB1, BUB1B, CASP6, CAV2, CCL3, CCNA2, CCNB1, CCNB2, CCND3, CD38, CDC25C, CDC45, CDC7, CDCA5, CDK1, CDKN3, CKS1B, CNN2, CUX1, CXCR4, DCK, DHCR7, DLGAP5, DTL, E2F7, ECT2, EFEMP1, FADS1, FGF13, FKBP5, FNDC3B, FRMD6, FZD4, GFI1, GRAP, GRB14, GRHL3, HAVCR2, HES6, HLA-DMA, HMGB2, HMMR, HNRNPC, IGFBP3, IL23A, IL6ST, IL7R, INSIG1, IQGAP2, ISG20, KIF11, KIF23, KIF2C, LDLR, LY86, MAP3K5, MELK, MXD4, MYB, NCAPG, NCK2, NEK2, PARVB, PBK, PBX3, PCNA, PECAM1, PIK3IP1, PLK4, PRDM1, PRKCB, PRPS2, PTK2B, PYCARD, RASSF2, RFC1, RGS19, RND3, RRM2, S100A9, SERTAD2, SESN1, SHMT1, SHMT2, SIK1, SKP2, SPRY1, SREBF1, SRPK2, STIL, STK38, STMN1, SULF1, TDO2, TGFBR2, TLE1, TLR7, TSC22D3, TTK, TXNIP, ZBTB16, ZFP36L2

Column: pone.0113842.s004.xlsx-Cell_Death-Gene_Symbol
Genes (119): AARS1, ABCA1, ABCC5, ADGRG1, APOBEC3B, ARHGAP4, ATF3, AURKA, BARD1, BCL6, BLVRA, BMF, BUB1, BUB1B, CASP6, CCL3, CCNA2, CCNB1, CCND3, CD38, CD53, CDC25C, CDC45, CDC7, CDK1, CDKN3, CENPA, CKAP2, CLIC4, CNN2, CXCR4, DCK, DDIT4, DEDD2, DEPDC1, DEPTOR, DHCR7, E2F7, EFEMP1, F2RL3, FBXO32, FCMR, FDPS, FKBP5, FRMD6, GFI1, GPR37, HAVCR2, HLA-DMA, HLA-DRB4, HMGB2, HMMR, HNRNPC, IGFBP3, IL23A, IL6ST, IL7R, IQGAP2, ISG20, KIF11, KIF14, KIFC2, LAPTM4B, LARP1B, LDLR, LY86, MAP3K5, MELK, MSN, MYB, MYO7A, NCAPG2, NCK2, NDC80, NEK2, NUAK1, NUF2, NUSAP1, PARD3, PARVB, PBK, PBX3, PCNA, PECAM1, PFKFB2, PIK3IP1, PLK4, PRDM1, PRKCB, PTK2B, PYCARD, RAB32, RAD21, RASSF2, RFC1, RND3, RRM2, S100A9, SCD, SIK1, SKA1, SKP2, SLC7A1, SLFN11, SREBF1, SRPK2, STIL, STK38, STMN1, SULF1, TGFBR2, TK1, TSC22D3, TTK, TXNIP, VPS41, ZBTB16, ZC3H12A, ZFP36L2
